Gene lists read by software from the paper's tables and supplementary files (Rummagene). Names were converted to human gene symbols, whatever the organism studied; row order is not kept.

Genes (7): KRT1, KRT7, KRT5, KRT3, KRT10, KRT9, KRT4
Column: 11469_2021_638_MOESM1_ESM.docx-0-Sl_No
Caption: Percentage of correct responses of Knowledge by area of residence can be found in **supplementary file (Table 3)**  Supplementary file1 (DOCX 17 KB)

Paper: PMC8404540
